Paper: PMC11906457
Gene lists read by software from the paper's tables and supplementary files (Rummagene). Names were converted to human gene symbols, whatever the organism studied; row order is not kept.

Column: Table1.docx-0-Antibody_1
Genes (5): PTPRC, IL7R, CD44, CD8A, SELL
